Paper: PMC12229063
Gene lists read by software from the paper's tables and supplementary files (Rummagene). Names were converted to human gene symbols, whatever the organism studied; row order is not kept.

Column: gutjnl-74-6-s002.pdf-3-Unnamed_2
Genes (9): ARAP2, AURKA, BCL11B, ITCH, NEIL3, PTPN22, TNFRSF11A, URI1, ZRANB1
